Paper: PMC2963798
Source: Rummagene, which extracts columns of genes from supplementary tables. Genes are given as human symbols even where the study used another organism, and not in the table's order.

Column: CDI2010-150591.nxml--Unnamed_0
Caption: and SSX10, expression of all SSX family members has been demonstrated in testis tissue (**Table 1**)  SSX family members: expression, fusion constructs, inducibility, and isoforms. The mRNA expression patterns of the ten known SSX family members are shown for testis and tumor tissues in columns 2, 3, and 4, while SSX family members known to be involved in the SS18-SSX fusion event are shown in column 5. SSX members shown to be inducible with epigenetic modifying agents or known to have alternative splice isoforms are shown in columns 6 and 7, respectively. References are given in column 8SSX1SSX2SSX3SSX4SSX5SSX6SSX7SSX8SSX9SSX10
Genes (6): SSX3 SSX2 SSX1 SSX4 SSX7 SSX5
